Paper: PMC8041769
Gene lists read by software from the paper's tables and supplementary files (Rummagene). Names were converted to human gene symbols, whatever the organism studied; row order is not kept.

Column: 41598_2021_Article_87234.nxml--4_hour
Caption: smoothing on the estimated fold-changes and standard errors from a linear model fitting. Table **4**  Differentially Expressed Genes using LimmaHs.7413CYP26B1NPPBSFRP4Hs.562219
Genes (5): CCL20, CXCL2, CXCL8, DHRS3, SMAD3

Column: 41598_2021_Article_87234.nxml--168_hour
Caption: smoothing on the estimated fold-changes and standard errors from a linear model fitting. Table **4**  Differentially Expressed Genes using LimmaHs.7413CYP26B1NPPBSFRP4Hs.562219
Genes (5): ACTC1, CYP26B1, FHOD3, NPPB, SFRP4
